Paper: PMC4711261
Source: Rummagene, which extracts columns of genes from supplementary tables. Genes are given as human symbols even where the study used another organism, and not in the table's order.

Column: v1.xml-Table_1-Genetic_Variation
Genes (12): CFTR CYP2C19 CYP2C9 CYP2D6 CYP3A5 DPYD G6PD HLA-B SLCO1B1 TPMT UGT1A1 VKORC1

Column: v1.xml-Table_2-Target4
Genes (11): ALK BRAF EGFR ERBB2 KDR KIT MAP2K7 PDGFRB RARA SRC VEGFA
